Paper: PMC11790873
Gene lists read by software from the paper's tables and supplementary files (Rummagene). Names were converted to human gene symbols, whatever the organism studied; row order is not kept.

Column: 41598_2025_Article_87945.nxml-Table_4-Chromene
Genes (9): CYP2C8, CYP3A4, CYP2D6, CYP1A2, CYP2B6, CYP2E1, CYP2C19, CYP2C9, CYP2A6

Column: 41598_2025_Article_87945.nxml-Table_5-Chromene
Genes (9): UGT2B7, UGT1A4, UGT1A10, UGT2B15, UGT1A6, UGT1A9, UGT1A3, UGT1A8, UGT1A1
